Paper: PMC11102240
Source: Rummagene, which extracts columns of genes from supplementary tables. Genes are given as human symbols even where the study used another organism, and not in the table's order.

Column: 13578_2024_1245_MOESM1_ESM.xlsx-Foglio1-Unnamed_1
Genes (314): IGFBP7 PLOD2 TMEM63A TIMP1 MAPK14 ACP1 PEPD ADI1 RIC8A NDUFC2 QNG1 ERAP2 RAD23A PHGDH CYBRD1 MPRIP DPP4 CMPK1 CRLF1 ARL3 HS1BP3 DNAJC5 FUCA2 LAMP2 FN3KRP ERGIC1 PSPH C1orf198 GSDME STAT2 NQO1 TPM1 EHD3 ENOPH1 NXN NUCKS1 LMO7 MAN2B2 SLC4A4 CYBC1 LASP1 TUBB ISLR PGD HTATIP2 SLC8A1 ASS1 MYADM HABP4 SLC38A12 ARSB F3 ATP2A2 PPP6R3 SRM TXNDC9 UAP1L1 TRMT112 GAA TMEM263 COMMD4 CMBL IMPDH2 STEAP3 CLIC1 ARFGAP1 ANTXR1 TES RPL22L1 PAM PDIA5 RCC2 ATP6AP1 RNH1 MYO1C ADA EOGT ASMTL YARS1 TKT TUSC3 PLCD3 ICAM1 PRDX6 BLVRB NPC1 PAFAH1B3 ESD PITPNB SDC1 COG6 ABHD14B RETSAT EIF5A MESD SEC24A TPST1 GALNT1 NIF3L1 ABCF3 GNPDA1 ACAP2 PCYOX1 ATL1 TXNDC17 MOB1A TMEM59 SERPINE2 HSPB1 GCLM MME NTPCR SH3BGRL VCAN SNX18 PCNP EEF2 EDEM3 ARL2 DNAJC3 DECR2 JPT1 TIMP3 YME1L1 AARS1 CD151 TCIRG1 PI16 MYL12A ACP2 VAV2 HLA-C NPM3 SLIT3 PTPN23 TAPBP SELENOF UBQLN2 WFS1 HM13 MXRA7 SIDT2 FUCA1 ITPR3 XPOT RAB29 FHL3 GNAI1 MTMR6 PTGIS EDIL3 ACOX2 GK PHPT1 AGPAT1 HAS1 SLC16A2 COXFA4 HERC4 FAP CALHM5 ITPRIP IKBIP NEDD8 DNAJC16 NEXN TBC1D5 TGFBR2 TPI1 SLC17A5 DBN1 TMT1A ARHGDIA SIRPA ARMC9 GJA1 PLEC ALCAM DCN MYH10 CSTB CD63 HEG1 HSD17B12 TRIP4 PCYT2 AKT2 PPIA TKFC CEMIP PODN MALRD1 MYO1D SLC35A3 MGST1 ATXN10 MAP4 PXK FAH TOP2B PEA15 HINT1 HECTD3 LACTB CLU DHRS7B RALY DNAAF5 VAT1L MYO1B CYP1B1 TIA1 GLS ITPA LRRC32 ACAT2 SERINC1 VPS4A ATP11C APPL1 PGLS THRAP3 SNX12 NOP2 GLOD4 MMUT KRT18 TMTC3 LHFPL2 PITHD1 TUBB2A THY1 FAM114A1 BAX COL14A1 UBE2H GNS SEMA7A LPCAT1 GRAMD2B RHOT1 HSD17B11 COG7 CES1 RIN1 PLPP1 PTGS1 G6PD CKB CASP3 C11orf68 ASNS GOT1 ACOX1 PROCR PALM ANXA5 VPS13C EPHX1 CBS NT5E AKR1A1 ASAH1 MFGE8 TMEM200A ANXA1 SYNPO2 PEBP1 ABRAXAS2 CNRIP1 ATP6V0A1 MYH9 WARS1 DHRS3 GSTP1 FAF1 CPNE7 TMX3 NHLRC3 TCEA1 ATP6V0D1 STS B4GALT4 DHRS7 PLXND1 CAV1 PTGR1 RECK TMEM192 CCN2 PPME1 PFN2 CD9 EML4 PSAT1 FSCN1 ADAMTS1 ATP2B1 GPR176 SERPINE1 AK1 FLOT2 CRELD1 ALAD ITGA1 AKR1B1 STOM IPO4 ARSA ITGB5 NOC2L HSD3B7 HSPG2 MMS19
